Paper: PMC6222993
Source: Rummagene, which extracts columns of genes from supplementary tables. Genes are given as human symbols even where the study used another organism, and not in the table's order.

Column: 12886_2018_Article_941.nxml--Gene_Name
Caption: compared with the samples from the healthy controls in terms of relative abundance (Table **2**)  Comparison of changes in protein abundanceAH(Drusen)APOA1APOA4CFHR2CTSDSERPINA4LUMKERACLUSPEDFPTGDSTIMP1
Genes (11): LIPH, SERPINA4, LUM, KERA, PTGDS, CTSD, APOA4, APOA1, CFHR2, SERPINF1, TIMP1

Column: 12886_2018_941_MOESM2_ESM.xlsx-Suppl_Table-Protein_Gene
Caption: processing data acquired from limited clinical samples resulted in the quantification of 119 of 3**2**  Table S3. Quantitative results of 119 aqueous humor proteins from control, drusen, and reticular pseudodrusen (RPD) samples. The area of all 119 aqueous humor proteins and the ratios of each protein area between control versus drusen and control versus RPD were included. (XLSX 31 kb)
Genes (102): SERPINA1, ALB, QPCT, C9, ORM2, ASPRV1, KRT74, PEBP1, PON3, KRT5, NRCAM, CHI3L1, ASAH1, C6, CD14, C1R, GALE, SPP1, TF, C4A, RBP3, KRT10, HSPG2, CLU, VCAN, FSTL5, CPQ, ORM1, KRT2, KRT19, KRT13, C8G, ENPP2, APOA1, AZGP1, KRT79, CFHR2, FAM3C, NBL1, SERPINA4, B4GAT1, CP, SERPINF1, ALDH3A1, LTBP2, APOD, KRT6A, COMP, DSP, A1BG, LOC102724971, NRXN3, FGG, KRT6C, PTGDS, DKK3, MYOC, KERA, MST1, CPAMD8, GC, A2M, LUM, LACRT, AGA, DSC3, AFM, KRT27, IGFBP7, POTEE, KRT75, SERPINA7, IGLL5, APOL1, APLP2, LRP2, APOA4, SPOCK2, C3, SERPINA3, PSAP, TIMP1, KRT1, KRT16, AMBP, GSN, KRT71, KNG1, KRT24, FGB, C7, CTSD, UBA52, RPS27A, SEMA4B, DPP7, PON1, ITIH5, HPX, GM2A, CRP, KRT9
